Paper: PMC6288810
Source: Rummagene, which extracts columns of genes from supplementary tables. Genes are given as human symbols even where the study used another organism, and not in the table's order.

Column: v1.xml-Table_3-Unnamed_0
Genes (10): AHCY, CBS, CTH, MTHFD1, MTHFR, MTRR, PEMT, PNMT, SETD7, SLC1A1

Column: v1.xml-Table_4-Gene
Genes (23): ACTB, AHCY, CBS, COMT, CTH, DHFR, DNMT1, EHMT2, GAPDH, HDAC2, HDAC5, MECP2, MTHFD1, MTHFR, MTR, MTRR, PEMT, PNMT, SETD7, SLC1A1, TET1, TET2, TYMS
